Paper: PMC9986671 (part 5 of 57)
Source: Rummagene, which extracts columns of genes from supplementary tables. Genes are given as human symbols even where the study used another organism, and not in the table's order.

Column: 41598_2023_30892_MOESM3_ESM.xlsx-GSE5281-Unnamed_148
Caption: infection (Fig. 1a and Supplementary 1). Pathway Analysis of upregulated genes showed AGE-RAGE and p5**3**  Supplementary Information 3
Genes (45): AAK1 ACTR1B ACTR2 ACTR6 ARL5B ATRN B3GALT6 CCDC92 CCM2 CSRNP1 CUL7 DNAJC1 EIF3K ELFN2 ETF1 FBXO36 FHL2 GIN1 KLHL12 LCP1 MAZ MRPS17 NDUFAF3 NOS1AP NUDT3 OGT PECAM1 PPP1R13L RCBTB2 RPRD1B RPS7 SH3BP5 SMIM15 SOAT1 ST8SIA1 THADA TRIM41 UBALD1 UBE2E3 UQCRQ XTBD1 ZBTB17 ZFHX3 ZNF436 ZNF655

Column: 41598_2023_30892_MOESM3_ESM.xlsx-GSE5281-Unnamed_149
Caption: infection (Fig. 1a and Supplementary 1). Pathway Analysis of upregulated genes showed AGE-RAGE and p5**3**  Supplementary Information 3
Genes (47): ACP6 ANKRD12 ARPC3 BABAM2 BCAS3 BCAT2 BTN2A2 CBFB CDC5L CNOT8 CNPY2 COMMD10 CRISPLD2 CSRNP2 DNAJC7 DYRK1A EIF1AD EIF1B ETFA FBXO36 FBXO9 FBXW7 FYN HPS5 MICAL3 MORC2 NACA NOL11 NUDT4 OCIAD1 P4HB PHB1 PKM POLR1H PPP1R12B PPP1R13L PPP3CC SLC25A19 SLC25A32 SMCR8 SPAG16 SRSF5 ST6GALNAC5 TFIP11 TOR1A TUBGCP3 UFD1

Column: 41598_2023_30892_MOESM3_ESM.xlsx-GSE5281-Unnamed_150
Caption: infection (Fig. 1a and Supplementary 1). Pathway Analysis of upregulated genes showed AGE-RAGE and p5**3**  Supplementary Information 3
Genes (48): ACP2 ALG8 ARPC4 ATP5PF ATRX BCAS2 BPNT2 BSDC1 CNTNAP5 CSRNP2 CUL2 EIF3J FBXO36 FLYWCH2 FOXO3 GLO1 HERPUD2 HNRNPDL IGF2BP2 KIAA0232 KLHDC10 LGALS1 MARF1 NACA NDUFB7 NFAT5 OTUD7B PTPN2 RAD9B RBPMS RNFT2 RPS6 SDF4 SLC25A14 SLC25A16 SNAP25 SNAP47 SP1 SPDL1 SRSF6 SYNE3 TNFRSF1A TRIM37 UBALD1 UNC79 UXT VRK1 ZNF652

Column: 41598_2023_30892_MOESM3_ESM.xlsx-GSE5281-Unnamed_151
Caption: infection (Fig. 1a and Supplementary 1). Pathway Analysis of upregulated genes showed AGE-RAGE and p5**3**  Supplementary Information 3
Genes (47): ARL2 ASNS ATP6V1G1 BECN1 CCN1 CCNI CDC23 CEBPB COX7B DBF4 DNAJC11 EEF2 EIF3F EIF5A ERC2 FLYWCH1 G3BP1 HMG20A HPS5 KAT6A KATNB1 KCNJ2 KPNB1 MAZ MICAL2 MRPS15 MRPS27 MSL3 NDUFB3 NFE2L1 NUMA1 OSBPL1A PLCXD1 PRP4K RASSF3 SEC22C SH3RF1 SLC25A13 SLC25A16 SNRPA1 SP4 TBX6 TRIM33 TRIM37 VPS33B YARS1 ZNF417

Column: 41598_2023_30892_MOESM3_ESM.xlsx-GSE5281-Unnamed_152
Caption: infection (Fig. 1a and Supplementary 1). Pathway Analysis of upregulated genes showed AGE-RAGE and p5**3**  Supplementary Information 3
Genes (45): AKAP8L ARL2 CNPY3 COQ9 DNM1L EDIL3 EIF2B3 EIF3E EIF3I EIF4EBP1 FBXO32 FOXK2 FOXRED1 GSPT1 HIBADH LRP1 LRRC59 MED13L MRPS25 MTFR1L NFE2L2 NOP10 NRF1 NUCLEOLIN PAK1IP1 PCCB PIEZO1 PPP3CA PRRX1 RPF2 SEC22C SEMA3F SLC25A36 SLC25A5 SMAD5 SMARCC1 SMARCD2 SMIM19 SNRPD1 SYF2 SYNE1 THOC5 TP53 TXNDC12 ZNF417

Column: 41598_2023_30892_MOESM3_ESM.xlsx-GSE5281-Unnamed_153
Caption: infection (Fig. 1a and Supplementary 1). Pathway Analysis of upregulated genes showed AGE-RAGE and p5**3**  Supplementary Information 3
Genes (48): ACAT2 ACTB ACTR1A ACTR3B APIP BCAP29 BDP1 CACYBP CEP290 CIRBP CNTROB COQ6 CTDNEP1 DIDO1 EIF3A EIF3D ETF1 G3BP2 HNRNPDL ID2 IKZF5 ITIH5 MCFD2 MOB4 MRPS14 MSL3 NAT10 NEO1 PCDH9 PHF12 PIEZO2 PLEKHH3 POLRMT PPM1K PPP6R3 QKI RAB20 REEP1 SLC25A19 SLC25A4 SP3 SRM SRSF1 STUB1 TMEM123 TXNDC9 ZMPSTE24 ZNF317

Column: 41598_2023_30892_MOESM3_ESM.xlsx-GSE5281-Unnamed_154
Caption: infection (Fig. 1a and Supplementary 1). Pathway Analysis of upregulated genes showed AGE-RAGE and p5**3**  Supplementary Information 3
Genes (48): ACO2 ACTN4 AHSA1 APOO ATXN10 BRIX1 CCDC85B COL9A1 CTNNBL1 CXXC1 DCTPP1 DIAPH1 DMWD EIF3A EIF5B EPHB2 ETF1 FLT1 GAPDH HNRNPDL HSP90AB1 KMT2A LGALS1 LRRC8D MDM2 MFHAS1 MRPS12 NFKBIA PCDH7 PGD PHF21A PMEPA1 PPM1L PPP3CB PTEN RFESD SEC22C SLC25A28 STK35 SYNCRIP SYP TBCD TRIM27 TRIM28 TULP3 YRDC ZBTB4 ZNF559

Column: 41598_2023_30892_MOESM3_ESM.xlsx-GSE5281-Unnamed_155
Caption: infection (Fig. 1a and Supplementary 1). Pathway Analysis of upregulated genes showed AGE-RAGE and p5**3**  Supplementary Information 3
Genes (46): AHI1 AP4E1 APRT ARPC3 BCL2L13 CCNL1 CELF2 DNAJC11 EIF3B ERMARD FNIP1 HSD17B12 HYI ILF2 KRIT1 LRCH4 MAK16 MAPKAPK5 MCM7 MDN1 ME3 MFSD11 PCBP2 PCM1 PEF1 PPM1K PPWD1 PSAP RANBP10 REEP3 SLC12A6 SLC25A14 SMCR8 SMIM13 SMIM14 STK25 STYK1 TFIP11 THAP6 THUMPD3 TRIM24 TSSK6 TTBK2 TUBGCP6 UHRF1 ZNF626

Column: 41598_2023_30892_MOESM3_ESM.xlsx-GSE5281-Unnamed_156
Caption: infection (Fig. 1a and Supplementary 1). Pathway Analysis of upregulated genes showed AGE-RAGE and p5**3**  Supplementary Information 3
Genes (48): ADPGK APAF1 BBS4 CCNL1 CDC25A CPD DPCD DVL2 E2F4 EDIL3 EGR1 ETF1 FBXO7 FYN GIN1 HLTF HSD17B11 ICA1 KCTD10 KMT2C LCP1 LENG8 LRCH4 LSM7 MLLT3 MSL3 MTFR1L NFXL1 NHERF1 NOP14 OGT OSBPL1A POMT1 RAP2B RFESD SNRPE SPATC1L SRSF5 TASOR TMEM170A TPD52L1 TXNDC12 UGGT2 UIMC1 WBP4 ZBTB49 ZKSCAN1 ZNF419

Column: 41598_2023_30892_MOESM3_ESM.xlsx-GSE5281-Unnamed_157
Caption: infection (Fig. 1a and Supplementary 1). Pathway Analysis of upregulated genes showed AGE-RAGE and p5**3**  Supplementary Information 3
Genes (47): ACAD10 ACP3 ACTB AHSA1 ARHGEF3 ARPC4-TTLL3 ATP6V1H CAP1 CCDC85B CFDP1 CNNM2 COX7C CREM CTNNBL1 DNAJC14 DR1 ECE2 FANCI GRID1 ICAM5 INIP INTS4 ITGB2 LENG8 MLLT6 MYO16 NACA NEU1 NOP10 OGT PBXIP1 POLR2J PPP1R3E RAC1 RCBTB1 SLC25A26 SMARCC1 SNN SP3 SREK1 SRSF5 SUB1 TFB1M TRIM44 VPS53 WDR3 ZNF417

Column: 41598_2023_30892_MOESM3_ESM.xlsx-GSE5281-Unnamed_158
Caption: infection (Fig. 1a and Supplementary 1). Pathway Analysis of upregulated genes showed AGE-RAGE and p5**3**  Supplementary Information 3
Genes (46): AAMP AP2A2 AP4B1 BABAM2 BCAS1 CANT1 CCAR1 CDC34 CDC73 CIZ1 ECE2 FLYWCH2 FOXRED1 ISY1 LENG8 MICU1 MIPEP MORF4L1 MRPS28 NFE2L1 NOP16 NUDT3 NUDT5 OGT OSBPL8 PBRM1 PEMT PTEN REPIN1 SARAF SCAF11 SLC25A19 SLITRK1 SMYD3 SNRPC SP1 SP3 SPATA2 STK38 SUB1 SYNCRIP TP53INP1 TRIM41 U2AF1 VPS13A ZNF622

Column: 41598_2023_30892_MOESM3_ESM.xlsx-GSE5281-Unnamed_159
Caption: infection (Fig. 1a and Supplementary 1). Pathway Analysis of upregulated genes showed AGE-RAGE and p5**3**  Supplementary Information 3
Genes (46): ACTR3 ALG5 AP3M1 AP4M1 ARRB1 ATMIN ATP6V1E1 BCAR3 CAPRIN1 CHTOP DVL2 EIF3H FEM1A FEM1C HNRNPA0 ICAM1 ILF3 MAD1L1 MANBAL MCU MIF NDUFAF1 NDUFB5 NUDT6 PCM1 PPA1 PPP6R2 PSME3IP1 PTMA PTPRF RAD23B RCHY1 RMND1 RNF24 SEC23B SLC12A2 SLC38A2 SNRNP200 SRD5A1 SREBF1 TAGLN2 THADA TP53 TSPAN31 U2AF1 ZNF416

Column: 41598_2023_30892_MOESM3_ESM.xlsx-GSE5281-Unnamed_160
Caption: infection (Fig. 1a and Supplementary 1). Pathway Analysis of upregulated genes showed AGE-RAGE and p5**3**  Supplementary Information 3
Genes (42): AAMP AARS2 ACO2 ACTR1B ARV1 ATPAF1 BCAS3 BPTF CCDC57 CIRBP COPS4 CPNE8 DHX40 DMAC2L DMTF1 EIF4E FEM1B FOXJ3 FOXO3 FOXRED1 FTO FUS HM13 ITGB1 KCTD13 MRPS21 MSL1 NFE2L2 PIK3CB PPP1R12B PPP6R3 PTBP1 PTEN PTGR3 RCBTB1 RCBTB2 RCOR3 SLC12A7 SNRPB SPAG7 SRM ZNF668

Column: 41598_2023_30892_MOESM3_ESM.xlsx-GSE5281-Unnamed_161
Caption: infection (Fig. 1a and Supplementary 1). Pathway Analysis of upregulated genes showed AGE-RAGE and p5**3**  Supplementary Information 3
Genes (48): ACP2 ARHGEF1 ARL4C ATP6V1G1 BBS9 CDC42 CLPTM1L CXXC1 CYB5A DHX9 DUSP12 EMX2 FLYWCH2 GGNBP2 HNRNPA3 IFNAR1 INTS9 KCNJ2 KCTD10 LGALS1 LSM7 MFSD11 MGA MRPS35 MTHFSD MYD88 MYO19 NDUFA2 NRGN NUDT3 NXT1 NXT2 PHTF2 PPWD1 PREP SKIL SLC25A28 SOCS3 SPAG9 SRD5A3 STIM2 TFB2M TSPAN31 TXNDC9 UIMC1 UROS XBP1 YARS1

Column: 41598_2023_30892_MOESM3_ESM.xlsx-GSE5281-Unnamed_162
Caption: infection (Fig. 1a and Supplementary 1). Pathway Analysis of upregulated genes showed AGE-RAGE and p5**3**  Supplementary Information 3
Genes (47): ACP1 AP4M1 APRT B3GALT6 BEND6 CCDC57 CCDC85C CDC34 CDC42 CSNK1G1 CUL5 CWF19L2 DDHD2 DDIAS EIF2B4 EPB41 FBXO4 FLYWCH1 GOT2 HELQ HNRNPDL HSP90AB1 IKZF5 IMMT INTS12 ITGA4 KATNB1 KIAA1549 LDB1 LDLRAD4 METTL13 MORF4L2 MRPS28 MRPS34 NACA NECAP2 NFE2L1 NOP10 NRG3 NSMCE2 PTMA SPTAN1 TP53 TP53INP1 TRIM41 TXNRD2 ZNRF3

Column: 41598_2023_30892_MOESM3_ESM.xlsx-GSE5281-Unnamed_163
Caption: infection (Fig. 1a and Supplementary 1). Pathway Analysis of upregulated genes showed AGE-RAGE and p5**3**  Supplementary Information 3
Genes (47): ADPGK AKAP8L ARHGEF1 ATPAF1 BCAS2 CDC20 CNOT2 COXFA4 CTSB CUL3 CYB5A DHX57 DIDO1 ETFA FKBP2 FOXJ1 FSD1 FUNDC2 G3BP1 HECTD1 IMMT IMP4 KCTD16 KSR1 MBOAT7 MCM3AP MIPEP MMAB MOAP1 MRPS27 MTHFSD NHP2 NOB1 PHKG2 PPP1R13L SH3BP5 SLC10A3 TAGLN2 TMEM87B TOP1 TRIM24 UBE2B USPL1 ZBTB1 ZBTB10 ZBTB11 ZFP14

Column: 41598_2023_30892_MOESM3_ESM.xlsx-GSE5281-Unnamed_164
Caption: infection (Fig. 1a and Supplementary 1). Pathway Analysis of upregulated genes showed AGE-RAGE and p5**3**  Supplementary Information 3
Genes (47): AAMP ACTR3 BAIAP2 BOD1L1 CAB39 CCDC126 CELF2 CFLAR CHORDC1 CTNS DMAC2L DST E2F4 E4F1 ECE2 EIF3M FBXO3 FYN GAD1 HPS5 KCNJ6 LYSMD3 MED13L MFSD11 MRPL2 MRPS25 NDEL1 NEK6 PABPC1 PEF1 PIK3R1 POC1B-GALNT4 PPP6R2 PTEN RITA1 RNF26 SCYL3 SDC4 SEC22B SIN3A SNRPD1 SRSF3 TMEM120A TMEM63A UBQLN1 UFD1 ZBTB4

Column: 41598_2023_30892_MOESM3_ESM.xlsx-GSE5281-Unnamed_165
Caption: infection (Fig. 1a and Supplementary 1). Pathway Analysis of upregulated genes showed AGE-RAGE and p5**3**  Supplementary Information 3
Genes (47): ACO2 ANKRD40 AP4M1 ASPSCR1 BABAM2 BRCC3 CAP1 CDC73 COL26A1 CUEDC2 DHX40 DHX9 EEF2 EIF4B EIF4E EIF5A EPC1 FBXL14 FBXO36 GPATCH2L HMG20A HNRNPAB IREB2 ITGB1 KRIT1 MDN1 MRPS22 MRPS34 NDUFA7 NECAP2 NET1 NICN1 ORMDL1 PAK1IP1 PIEZO1 PPP1R13L PPP1R9A PPP6R3 PTMA RASSF6 RRAS ST6GALNAC5 TMEM120A TMEM87B UBQLN4 VPS13C ZBTB1

Column: 41598_2023_30892_MOESM3_ESM.xlsx-GSE5281-Unnamed_166
Caption: infection (Fig. 1a and Supplementary 1). Pathway Analysis of upregulated genes showed AGE-RAGE and p5**3**  Supplementary Information 3
Genes (45): ACBD3 ACTR2 ALG8 AP4M1 ARPC4 ATP5PO BCKDK BFAR BST2 CCDC92 CCN1 CIZ1 CNTNAP4 EIF3L FBXO38 HNRNPA0 IMMT ISY1 KLF7 MRPS30 MYCBP2 MYO19 NRG1 NTRK3 NUMBL ORC5 OTUD7B PHIP PPP6R3 PRPF40A RBBP9 RTF1 SARAF SGSM1 SLC32A1 SNRPD3 SUMO3 THAP6 THRA TMEM120B TNPO2 UBR3 UPP1 XTBD1 YRDC

Column: 41598_2023_30892_MOESM3_ESM.xlsx-GSE5281-Unnamed_167
Caption: infection (Fig. 1a and Supplementary 1). Pathway Analysis of upregulated genes showed AGE-RAGE and p5**3**  Supplementary Information 3
Genes (45): AARS2 ACTR3 ANAPC5 ATP5MG CABLES1 CACYBP CEP350 CFDP1 COX5B DNAJA1 EEF2 EIF3G EIF3I EIF5A ELOA FBXO7 FEM1A HK2 HMG20A HNRNPA3 KLF6 LRP1 LRP12 NCOA4 NDUFAF3 NOP14 NRG3 NUMA1 PHB1 PNRC2 POLR1H PRKCSH SEC23IP SEC63 SLC25A38 SMARCC1 SMIM15 SNAP29 SON UBE2J1 VPS26C WASL ZBTB11 ZBTB4 ZNF503

Column: 41598_2023_30892_MOESM3_ESM.xlsx-GSE5281-Unnamed_168
Caption: infection (Fig. 1a and Supplementary 1). Pathway Analysis of upregulated genes showed AGE-RAGE and p5**3**  Supplementary Information 3
Genes (47): ACTR5 BABAM2 BAG1 BPNT2 BRPF1 CIRBP CNOT4 COMMD9 COX5A EIF5A EIF5B EPS15 FBXL2 FBXO9 FEM1A FNIP1 GAB1 GIN1 GPKOW HPS4 HPS5 IFNAR1 IRF2BPL LAMC1 MAP3K11 MBOAT2 ME2 MGA NACA NAGK NECAP1 OCIAD1 PCDH9 PPA1 PPP6R3 RMND1 SGSM2 SLC25A38 SNX1 SPG11 TFB2M THADA TRIM35 TTBK2 XBP1 ZBTB1 ZBTB49

Column: 41598_2023_30892_MOESM3_ESM.xlsx-GSE5281-Unnamed_169
Caption: infection (Fig. 1a and Supplementary 1). Pathway Analysis of upregulated genes showed AGE-RAGE and p5**3**  Supplementary Information 3
Genes (46): ALG3 ANO6 APRT ASXL1 BABAM2 BCAS3 CAP1 CERS4 CNBP CNOT6 COMMD10 DHX37 EIF3G EIF3M EIF4EBP2 ENTPD5 ERC2 FLCN GOT1 GPKOW HSP90AA1 IGF2R IMPDH2 ITGA6 ITGB8 LACTB2 LIN7C LRRC58 LRTM2 MAP3K3 MBTD1 MRPS17 MYO16 NAGPA NEK11 NICN1 NUDT2 PHKB PIK3R1 PNMA1 SEC14L1 SLC10A3 SMARCC2 TASOR WASF2 XTBD1

Column: 41598_2023_30892_MOESM3_ESM.xlsx-GSE5281-Unnamed_170
Caption: infection (Fig. 1a and Supplementary 1). Pathway Analysis of upregulated genes showed AGE-RAGE and p5**3**  Supplementary Information 3
Genes (46): ACP2 AP4M1 BCAT1 BCS1L BRIX1 CCDC47 CERS6 COPS5 DNAJA3 EIF1AD EIF3K ELOB GIT2 GSPT1 HARS2 HIBADH HMG20A HNRNPAB KIN LYSMD1 NCK1 NDUFB3 NMRAL1 NSMCE2 NUP188 ODF2 OGT POLR3G PPCS PPP1R12A PSAT1 RAB11FIP3 RNASEH2A SFI1 SLC25A32 SUB1 TBX3 TRAPPC9 TRIM35 TSPAN3 TXNDC16 TXNL1 USE1 VKORC1 VPS13D WIPI2

Column: 41598_2023_30892_MOESM3_ESM.xlsx-GSE5281-Unnamed_171
Caption: infection (Fig. 1a and Supplementary 1). Pathway Analysis of upregulated genes showed AGE-RAGE and p5**3**  Supplementary Information 3
Genes (47): ACTR2 ARL5B ARPC2 ATP5F1B ATP6V1C1 BOD1 CDC5L CFDP1 CIP2A COMMD10 CTNS DHPS EGR1 EIF3H FAM76A GOLPH3L HNRNPA3 INO80D ITGA4 KLF9 MGAT4B MON2 MRPS12 NDUFAF7 NOP10 OGFOD1 PABPC1L PCNT POLG POMT1 RAB6A RANGAP1 RAP2B SEC13 SEC22B SLC43A3 SLC5A11 SPDL1 SYNJ2 SYT11 TBX2 TMEM170A TRIM35 TTC27 ULK4 YEATS2 ZBED5

Column: 41598_2023_30892_MOESM3_ESM.xlsx-GSE5281-Unnamed_172
Caption: infection (Fig. 1a and Supplementary 1). Pathway Analysis of upregulated genes showed AGE-RAGE and p5**3**  Supplementary Information 3
Genes (48): APOC1 ARL16 ARPC4 ATRX BCAS3 CBFB CDC34 CELSR2 CEP290 CLEC2D COMMD3 DDX42 DHPS DYNC1H1 EIF3B EIF3F EIF3J EIF4A3 FOXK1 HMBOX1 IBA57 ITGA9 LAP3 MAP3K1 MDN1 MOB4 NDUFAF3 NECAP1 NELL1 NFE2L1 P4HA1 PCBP1 PDCD2 PEG3 PLEKHG3 PPA1 PTK2 RAD23B RCC2 RNF24 SPATC1L SPR TALDO1 TAX1BP1 TBX6 TMEM101 TMEM116 XRCC2

Column: 41598_2023_30892_MOESM3_ESM.xlsx-GSE5281-Unnamed_173
Caption: infection (Fig. 1a and Supplementary 1). Pathway Analysis of upregulated genes showed AGE-RAGE and p5**3**  Supplementary Information 3
Genes (46): ACTR8 ANK3 AP1M1 ARL3 BABAM2 BCAS2 CCM2 CCNI CELSR3 CERS6 CNOT6 EIF1B EIF3A EIF3K EXT1 GOLPH3L HAUS2 HPS5 KCNK1 LSM14B MYO10 MYO9A NDUFAF1 NFE2L2 NUDT2 PCBP2 PPM1E PRPF40A PTBP1 PTMA SAMM50 SLC25A13 SLC25A36 SMARCA4 SMIM12 SMIM17 SOAT1 SPRYD7 STUB1 SUB1 TFB1M UQCRQ VIPAS39 VPS37C XRCC1 ZKSCAN2

Column: 41598_2023_30892_MOESM3_ESM.xlsx-GSE5281-Unnamed_174
Caption: infection (Fig. 1a and Supplementary 1). Pathway Analysis of upregulated genes showed AGE-RAGE and p5**3**  Supplementary Information 3
Genes (45): ABCC5 ACER3 ACP2 ACTR3 BABAM2 BCS1L CACYBP CD276 CDC37 CDC5L COPS6 DHX40 EEF2 EIF3B EIF3F EIF3H EPB41 ETS2 EXT2 FAM76A GLO1 HERPUD2 ISCA2 ITGA1 MIPEP NUDT5 PPM1H PPP3CA PTP4A1 PTPN2 RAD23A RHEB RXRA SLU7 SPG21 SRM TMBIM4 TNFAIP1 TRIM32 TSPAN4 TXNDC12 USP36 VBP1 VEGFA ZNF420

Column: 41598_2023_30892_MOESM3_ESM.xlsx-GSE5281-Unnamed_175
Caption: infection (Fig. 1a and Supplementary 1). Pathway Analysis of upregulated genes showed AGE-RAGE and p5**3**  Supplementary Information 3
Genes (48): ACTR1A ACTR2 ALDH6A1 AXIN2 BMP2K CCNYL1 CD58 CNOT2 COX5B CYP39A1 DENR DESI2 DHX9 EIF3A EIF3D EIF3H EIF5A FAM3C GPHN GPR85 HIVEP2 IMMT JAKMIP1 KCTD13 KIF22 MCL1 MRPS14 MSRA NDUFAF3 NOP14 NUDT2 NUDT6 NUDT9 NXT1 PCCA PPM1A RAD23A SH2D3C SLC25A26 SLC25A32 SMARCAL1 SYNJ1 TCERG1 TFCP2 TMEM170A TP53 USP32 ZMYND8

Column: 41598_2023_30892_MOESM3_ESM.xlsx-GSE5281-Unnamed_176
Caption: infection (Fig. 1a and Supplementary 1). Pathway Analysis of upregulated genes showed AGE-RAGE and p5**3**  Supplementary Information 3
Genes (46): AASDHPPT ABCC5 ACTB ACTR1B AGGF1 AK3 ATXN10 BTC CNOT3 CYB5D1 DHX9 EGR1 EIF3F ENOX2 ETF1 FLYWCH2 HSP90AB1 ICAM5 INTS6 KAT7 MRPL4 MRPS11 MYRIP NUDT1 PCID2 PITPNA RAP2C RHEB RIT1 SH3BGRL SLC25A19 SLITRK1 SMIM14 SMIM15 SON SYF2 TBX3 TFDP1 TNFAIP3 TRAPPC1 TRAPPC3 TRIM33 UPRT VPS37C WNK1 ZBTB1

Column: 41598_2023_30892_MOESM3_ESM.xlsx-GSE5281-Unnamed_177
Caption: infection (Fig. 1a and Supplementary 1). Pathway Analysis of upregulated genes showed AGE-RAGE and p5**3**  Supplementary Information 3
Genes (45): ACTB ACTR6 BCAS3 CALR CDC34 CNOT3 CYB5D2 DHPS EGR2 EIF3D FAM76A FLYWCH1 KCNK1 KLF6 MAP3K20 MAP3K3 MRPS12 MSX1 MYCBP2 NARF NOP14 NOP16 NUDT2 NUDT5 OSGEP PAF1 PCCB PEX26 PKM PTMA PTP4A1 RMND1 SDF4 SEC22A SEC62 SMCR8 STOX2 TACC1 TADA3 TMEM101 TMEM121B UBE2Q1 UBR2 UQCRQ ZNF608

Column: 41598_2023_30892_MOESM3_ESM.xlsx-GSE5281-Unnamed_178
Caption: infection (Fig. 1a and Supplementary 1). Pathway Analysis of upregulated genes showed AGE-RAGE and p5**3**  Supplementary Information 3
Genes (47): ABLIM1 ACOT13 AP4E1 ATP6V1G1 BBS7 BRPF1 CALM1 CDC20 COMMD10 CORT CYB5D1 DDX60L DHPS DNMT3A EIF3A ETF1 FBF1 FBXO9 FUS GAPDH ID3 IGF2BP1 KCTD18 KIF26A MBTD1 MDM2 NDUFAF4 NRF1 NUDT6 ORMDL1 OTUD4 PEBP1 PTEN RASSF2 RHEBL1 SART1 SOAT1 SP1 SPIRE2 STX18 SYF2 TFIP11 THUMPD3 TOP1 XBP1 YWHAQ ZNF610

Column: 41598_2023_30892_MOESM3_ESM.xlsx-GSE5281-Unnamed_179
Caption: infection (Fig. 1a and Supplementary 1). Pathway Analysis of upregulated genes showed AGE-RAGE and p5**3**  Supplementary Information 3
Genes (45): AARS2 ANKRD24 APTX ARL4C ATP6V1G2 C1GALT1C1 CCDC102B CCDC82 CCDC91 CEP350 COMMD9 COX8A CRTC3 DHDDS DHPS E2F2 EIF3D FOXH1 GCC2 IGSF9B IKZF5 INTS12 LATS2 MDM2 MRPS10 MRPS34 NDUFAF5 OGT PHF21A PPP1R12B RPS6KA5 SCARB1 SLC25A36 SMARCAL1 SMCR8 SPATS2 SUB1 TASOR2 TNFSF15 TUBGCP6 UBE3A VPS72 ZNF526 ZNF639 ZNRF3

Column: 41598_2023_30892_MOESM3_ESM.xlsx-GSE5281-Unnamed_180
Caption: infection (Fig. 1a and Supplementary 1). Pathway Analysis of upregulated genes showed AGE-RAGE and p5**3**  Supplementary Information 3
Genes (47): ACAT1 ACO2 ACTR8 ADAM17 AHSA1 CD83 CDC20 CDC23 CFAP184 CSRNP2 ECE2 EPB41 EXOSC4 FANCC FBXO38 FBXO4 FOXK2 GAPDH GSPT1 HECTD4 IKZF1 IQSEC1 KCTD15 KDELR2 KLHL7 MAFK MLST8 MRPS12 MRPS27 NPTN NUDT2 PCDH1 PEX26 PKM POLR1A SLC11A2 SLC25A36 SNX2 TFB1M TMBIM4 TMEM41B UBE2Z UBXN2A USPL1 VPS13B WRAP53 ZFP1

Column: 41598_2023_30892_MOESM3_ESM.xlsx-GSE5281-Unnamed_181
Caption: infection (Fig. 1a and Supplementary 1). Pathway Analysis of upregulated genes showed AGE-RAGE and p5**3**  Supplementary Information 3
Genes (45): ACSL1 ACTG1 AHSA1 ARPC4 ASPH ATP5PD ATRN BCAT2 CDC23 CDC73 CNPPD1 COG1 COX18 DHX35 ECH1 GPAA1 ICAM1 INPPL1 LGALS1 LRRFIP2 MBTD1 MMADHC NAT10 NFE2L2 NHS NIT1 POLR1B PPM1K PRPF40A RCC2 RTCB SCAND1 SGSM2 SLC25A13 SNRPD2 SNURF SYNCRIP TMEM63A TRIM33 TRIM44 TUBGCP4 VPS26C YWHAZ ZFAND6 ZNF721

Column: 41598_2023_30892_MOESM3_ESM.xlsx-GSE5281-Unnamed_182
Caption: infection (Fig. 1a and Supplementary 1). Pathway Analysis of upregulated genes showed AGE-RAGE and p5**3**  Supplementary Information 3
Genes (46): ACTR1A AP4E1 AP4M1 B2M BMPR2 CCT7 CISD1 CNTNAP1 DCN DOP1A EIF1AD ENTPD6 EXT1 GET4 GORASP2 HERC1 HTRA2 IMP4 ITGA5 KIF11 L3MBTL3 LINGO2 LRRC8D NEMF NFE2L1 PCBP1 PRPS1 RAD1 RPL37A RPP38 SEC14L1 SLC25A35 SLC25A6 SNRPD1 SNRPD2 TFB1M TFB2M TFIP11 TOR1B TRIM28 TSPAN31 TTBK2 UBE3A WDR7 WWC2 ZBTB1

Column: 41598_2023_30892_MOESM3_ESM.xlsx-GSE5281-Unnamed_183
Caption: infection (Fig. 1a and Supplementary 1). Pathway Analysis of upregulated genes showed AGE-RAGE and p5**3**  Supplementary Information 3
Genes (46): ACTR1A ANGPT1 ARL16 ATP5F1B ATP6V1G2 CASQ2 CD55 CDKN2AIP CTTNBP2NL ECH1 ETS2 HLTF HSP90AB1 IFT43 IGF1R KLF11 LAP3 LCP1 LRP6 LSM3 MFSD11 MRPL4 MT1X NDUFAF3 NEK11 NTRK2 NUP160 OTUD7B PAQR7 PCM1 POLL POLR1D RNFT2 RPL36A-HNRNPH2 SOX4 SPART SRSF1 SRXN1 SWI5 SYF2 SYNCRIP TMBIM4 TMEM63A TRIM24 UFD1 YBEY

Column: 41598_2023_30892_MOESM3_ESM.xlsx-GSE5281-Unnamed_184
Caption: infection (Fig. 1a and Supplementary 1). Pathway Analysis of upregulated genes showed AGE-RAGE and p5**3**  Supplementary Information 3
Genes (44): ACTB ACTG1 ACTR1B ADSL AGFG2 APRT ARL16 ATP6V1C1 BMP2K CALM3 CDC40 CEP164 CHERP CNN3 EIF1B EPB41 ETF1 FUNDC2 GIN1 HACL1 IL6R KCNJ6 LSM4 MAP1LC3B MAP3K20 MBTD1 MFSD11 MRPS18B NDUFS7 NEU1 NUP188 PPP3CA PTEN SDHC SEC22C SLC12A9 SLC25A28 SMOX SNAP25 SNRPD3 SYF2 TEFM TRIM59 U2AF1

Column: 41598_2023_30892_MOESM3_ESM.xlsx-GSE5281-Unnamed_185
Caption: infection (Fig. 1a and Supplementary 1). Pathway Analysis of upregulated genes showed AGE-RAGE and p5**3**  Supplementary Information 3
Genes (44): ACTR3C ATP6V1E1 ATP6V1G2 BCAT1 CALM1 CFDP1 CHERP COPS3 DCTPP1 DIS3L2 DNLZ DYM EEF1A1 ESCO1 ETF1 FYN GIN1 GRK4 GTF3C4 IGF1R IRX3 MRPL3 MYCBP2 NDEL1 PDCD6IP PRDM4 PTEN RCHY1 RGS6 RTCA SEC14L1 SLC12A5 SLC25A3 SLC38A2 SRI TALDO1 TASOR TMEM170A TMEM87B TOX4 TXNDC17 UIMC1 XBP1 YIPF2

Column: 41598_2023_30892_MOESM3_ESM.xlsx-GSE5281-Unnamed_186
Caption: infection (Fig. 1a and Supplementary 1). Pathway Analysis of upregulated genes showed AGE-RAGE and p5**3**  Supplementary Information 3
Genes (45): AKR7A2 AP2B1 ARIH2 BBS9 BCAT1 BCS1L CCDC51 CDK7 CFDP1 CNNM2 COG2 COX8A DUSP16 EIF1B FBF1 GIN1 GOLPH3L GRK6 HARS2 HSDL1 HSP90AB1 KCNIP4 LDLRAD3 LRP8 MOB1A NADK2 NDUFB6 NSMCE2 NTRK3 PCBP2 PSME3IP1 RAF1 RAP2A RCOR3 RRAS SDF4 SKIL SLC25A11 SMCR8 TACO1 TCIRG1 TGM2 TNFRSF21 UQCC5 UXT

Column: 41598_2023_30892_MOESM3_ESM.xlsx-GSE5281-Unnamed_187
Caption: infection (Fig. 1a and Supplementary 1). Pathway Analysis of upregulated genes showed AGE-RAGE and p5**3**  Supplementary Information 3
Genes (46): AAMP ACTN4 AIMP2 AKAP8L AKIRIN2 ALG3 ARRB2 ATP6V1C1 BCAT2 BECN1 CDC37 CELSR3 DCTPP1 DUSP14 EEF1A1 EGR1 EHBP1 EPAS1 FAM3C FBXL17 HERPUD2 HLTF IDS IKZF2 MRPL1 NCBP1 NDUFB5 NUP155 PCDH8 PEX13 PIK3C3 PPA2 PPIA PPM1H PTTG1IP RAP2B SDF2 SDF4 SKIC3 SNRPD2 TMEM11 TMEM170A TP53 U2AF2 UBLCP1 VKORC1

Column: 41598_2023_30892_MOESM3_ESM.xlsx-GSE5281-Unnamed_188
Caption: infection (Fig. 1a and Supplementary 1). Pathway Analysis of upregulated genes showed AGE-RAGE and p5**3**  Supplementary Information 3
Genes (47): ARPC2 B4GALT5 BBS4 CSRNP1 CSTF3 CTSA DDX6 DNAJC8 DPY19L4 EHBP1L1 EIF4H ERI3 FBF1 FLYWCH2 GOT2 H2AZ1 HNRNPA0 IL6R IMP4 KAT5 LENG8 LGALS3 MAFF MFSD11 MKRN1 MLLT6 MRPL1 MTURN NDUFAF7 PBXIP1 PCID2 PPP1R13L PTEN QSOX1 RUNX2 SMIM20 SNX4 SORL1 SREBF1 SRSF1 STARD3NL SUB1 TLCD2 TTC39C VPS13D YES1 ZNF710

Column: 41598_2023_30892_MOESM3_ESM.xlsx-GSE5281-Unnamed_189
Caption: infection (Fig. 1a and Supplementary 1). Pathway Analysis of upregulated genes showed AGE-RAGE and p5**3**  Supplementary Information 3
Genes (46): ARPC3 ATP5PF AXIN2 BCS1L CCNL1 CDC40 CEBPB CYB5A DHX38 DPF3 EFCAB14 EIF4E FAM32A FAM76A FBXO36 FOXRED1 GAPDH HLA-E IFI16 KLF3 MED13L MGST3 MKRN2 MMGT1 MRPS23 MRPS25 MRPS28 MYO16 NDUFAF4 NDUFB8 PCID2 PLGRKT PTK6 RAB22A RCHY1 RRAGA SCRN3 SNX1 SPG11 SPTAN1 TADA3 TLK2 TSG101 TTC31 TTC5 ZBTB1

Column: 41598_2023_30892_MOESM3_ESM.xlsx-GSE5281-Unnamed_190
Caption: infection (Fig. 1a and Supplementary 1). Pathway Analysis of upregulated genes showed AGE-RAGE and p5**3**  Supplementary Information 3
Genes (47): AARS2 AIMP2 ARHGEF28 ATP5PO CACYBP CAP1 COX20 DCUN1D2 DHDDS EIF4B EIF5A ELFN2 EPB41 FOXJ3 FOXRED1 HARS2 KCTD10 KLF7 LARP1B LRP8 MFSD11 MIDEAS MLLT6 MRPS27 NDUFAF5 NDUFB10 NELL2 POR PTGFRN PTMA RAD1 SCAPER SFSWAP SIK3 SMARCA4 SMIM12 SNAP47 SUPT4H1 TADA3 TENT2 TRAPPC9 TTC7B TUBGCP5 UHRF1 UTP18 ZNF706 ZNF768

Column: 41598_2023_30892_MOESM3_ESM.xlsx-GSE5281-Unnamed_191
Caption: infection (Fig. 1a and Supplementary 1). Pathway Analysis of upregulated genes showed AGE-RAGE and p5**3**  Supplementary Information 3
Genes (47): ADAM10 ANLN BICD2 CDC37 CDC42 COX18 DAPP1 DCTN4 DHX35 DPAGT1 EIF5A EPB41 EXT1 FOXRED1 GADD45GIP1 GSPT1 HNRNPLL HSP90AA1 ID2 KIF22 KRABD5 LSS MBOAT2 MRPS22 MRPS26 MRPS30 NELL1 NFASC NOL12 OMA1 PEX1 PPP3CA QKI RAP1GDS1 SH3BP2 SIK1 SLC12A8 SRM SRSF1 TFB2M TNFAIP8 TTBK2 ULK2 WDR7 ZNF416 ZNF655 ZNF91

Column: 41598_2023_30892_MOESM3_ESM.xlsx-GSE5281-Unnamed_192
Caption: infection (Fig. 1a and Supplementary 1). Pathway Analysis of upregulated genes showed AGE-RAGE and p5**3**  Supplementary Information 3
Genes (47): AGFG2 ALDH6A1 APH1A CCDC85B CDKN2AIP COMMD6 CTNS CXXC1 DHX37 DNAJB11 DNAJB14 EIF3M EIF5B EPHA5 HLTF HNRNPA3 HTRA2 IGF2BP1 INTS4 KLF16 KLF6 MAP1LC3B MASTL MOB1A MON1A MRPL4 MRPS23 MYCBP2 NDUFAF4 NRXN2 ORMDL2 PBRM1 PODXL2 PREB RSL24D1 RTN4 SH3BP5 SMIM15 SRP19 SYP TP53 TSPAN31 UPP1 ZBTB4 ZBTB40 ZNF414 ZNHIT2

Column: 41598_2023_30892_MOESM3_ESM.xlsx-GSE5281-Unnamed_193
Caption: infection (Fig. 1a and Supplementary 1). Pathway Analysis of upregulated genes showed AGE-RAGE and p5**3**  Supplementary Information 3
Genes (46): APRT ARV1 CDC42 CNTROB DHX30 EEF1E1 EPHA4 FBF1 FBXL2 FEM1C GPX4 GSPT1 INPP5J IQCK KATNB1 KIAA0232 KRIT1 MMADHC MRPL2 MRPS17 MRPS21 MSX1 NEU1 NUP160 ODF2L P4HA1 PAF1 PDLIM1 PGPEP1 PIK3R5 PITPNC1 PLAA RABEP1 SARAF SMARCC1 SMIM19 SNRK SRM TACO1 TRIM32 TRIM41 TTC7A U2AF2 UFD1 ZFX ZNHIT1

Column: 41598_2023_30892_MOESM3_ESM.xlsx-GSE5281-Unnamed_194
Caption: infection (Fig. 1a and Supplementary 1). Pathway Analysis of upregulated genes showed AGE-RAGE and p5**3**  Supplementary Information 3
Genes (47): ACO2 AKAP10 ALG9 APH1A ATP5F1D BABAM2 BAIAP2 CALR CCDC85B CEP192 CSTF2T DCAF13 EPHA7 FEM1A FYCO1 GAK GNA13 HERPUD2 INTS6 ISY1 JADE1 KCNAB2 KIF3B KIN LRRC8D MGST1 MICU1 MIEN1 PCNT PHKG2 PPP6R3 PRPF40A RAD23A RAF1 RNASEH1 RTF1 SARAF SEC14L1 SNX1 TBC1D20 TBC1D5 TMBIM4 TNPO3 TRAF3IP2 TRMT1L TSPAN3 UQCRQ

Column: 41598_2023_30892_MOESM3_ESM.xlsx-GSE5281-Unnamed_195
Caption: infection (Fig. 1a and Supplementary 1). Pathway Analysis of upregulated genes showed AGE-RAGE and p5**3**  Supplementary Information 3
Genes (47): AARS1 AHCY ANK2 ARPC3 ATP5PO ATP6V0A1 CACYBP CALR CAMTA1 COMMD9 COX15 E2F2 EGR1 EIF5A ENC1 FAM168A FAM32A GORASP1 GPKOW HNRNPAB KRIT1 METTL17 NUP50 OSGEP PAK1IP1 PCBP2 PPIL1 PSME3IP1 PTMA RABGGTB RAE1 RAF1 RGS5 RRAS SCAF11 SLC2A4RG SMC1A SST TESPA1 TMEM18 TMEM230 U2AF2 WDR3 YES1 ZBTB40 ZDHHC7 ZIC2

Column: 41598_2023_30892_MOESM3_ESM.xlsx-GSE5281-Unnamed_196
Caption: infection (Fig. 1a and Supplementary 1). Pathway Analysis of upregulated genes showed AGE-RAGE and p5**3**  Supplementary Information 3
Genes (46): AARS1 AMD1 ANK3 ATP6V1C1 BANF1 BCAS3 CRY2 DDX6 DHX33 E2F4 EIF5B FEM1B FYN GRM8 GSPT1 HERPUD2 HES1 HIBADH HIVEP3 HS6ST2 HTRA2 KRIT1 KRR1 MANBAL MNT MROH1 NAT10 PEX16 PRC1 PTMA PTP4A1 RAD23B RAD9B RASSF8 RTF2 SLC11A2 SMARCAL1 SMIM7 SNRPA1 SP1 SPTAN1 STX12 TFB2M TP53INP1 VILL XBP1

Column: 41598_2023_30892_MOESM3_ESM.xlsx-GSE5281-Unnamed_197
Caption: infection (Fig. 1a and Supplementary 1). Pathway Analysis of upregulated genes showed AGE-RAGE and p5**3**  Supplementary Information 3
Genes (46): APRT ARID2 ARSG ATP5MG BTC CACNA1G CSRNP1 DALRD3 DBF4 DDIAS DNAJC8 EXOG EXOSC9 FKBP14 HARS2 HERPUD2 IGF1 LRRC8B MAP3K3 MGA PEDS1-UBE2V1 PEG3 PHKG2 RBBP7 RRAS RSL24D1 SLC10A7 SLC25A26 SLC25A6 SLU7 SMIM15 SP3 SS18L2 SURF1 TFB1M TIMM50 TINF2 TMEM41A TRIM35 UBE2F UBQLN1 UBQLN4 UEVLD UFSP2 ZHX2 ZNF608

Column: 41598_2023_30892_MOESM3_ESM.xlsx-GSE5281-Unnamed_198
Caption: infection (Fig. 1a and Supplementary 1). Pathway Analysis of upregulated genes showed AGE-RAGE and p5**3**  Supplementary Information 3
Genes (48): AP4E1 BCS1L BNIP1 BRI3BP BSDC1 CDC16 CNBP DAGLB DCTN6 DIDO1 E2F4 EGR4 EIF4H FDPS IGF2BP2 KHK LARS1 MRPS12 MYBL1 MYO19 NAPB P4HB PCBP1 PEX19 PGRMC1 PKM PLEKHB2 PRPF40A PTPRS RAD23A RAE1 RAI1 RAP2B RNASEH1 RPS6KA2 RTF2 SFRP1 SLC30A6 TGOLN2 TMEM18 TRIM41 UBE2W UBQLN4 UFSP1 VPS13C XRCC1 ZBED5 ZNF639

Column: 41598_2023_30892_MOESM3_ESM.xlsx-GSE5281-Unnamed_199
Caption: infection (Fig. 1a and Supplementary 1). Pathway Analysis of upregulated genes showed AGE-RAGE and p5**3**  Supplementary Information 3
Genes (47): ARFGAP1 ATP5F1D CALU CAV2 CCDC126 CCR1 CCT4 CNNM2 CPNE4 CRISPLD2 CROT DBF4 DCTN5 DNMT3A DRAM2 EIF4B ETF1 EXT1 FITM2 GADD45G GRK4 HIVEP3 LRRC8D MBTD1 MRPS10 MYO19 NECAP1 NRGN PCID2 RAD9B RRAGA SEC23B SERTAD1 SKIC3 SLC10A3 SLC25A5 SMARCA2 SORT1 SREBF2 SURF2 SYNCRIP SYNPO TASOR2 TAX1BP1 TRIM32 TXNL1 UBE2S

Column: 41598_2023_30892_MOESM3_ESM.xlsx-GSE5281-Unnamed_200
Caption: infection (Fig. 1a and Supplementary 1). Pathway Analysis of upregulated genes showed AGE-RAGE and p5**3**  Supplementary Information 3
Genes (47): AGFG2 AIMP2 ANKEF1 ARSK ATF7IP BSDC1 CAMK2D CCNC CCNI CNNM2 COMMD9 COX11 DYNC1H1 EIF4E EIF4G1 ETFA EXT1 FAM32A GRK6 GSTZ1 HIVEP2 HNRNPA0 HNRNPAB KHK LACTB2 MKKS NDUFAF1 NET1 NGRN NUDCD3 ORMDL1 PAK1IP1 POLR1A PPP1R3E RALA RAP2B RELA RPL36A-HNRNPH2 SASH1 SERTAD2 SLC25A16 SLC52A3 SPATC1L SUCLA2 TOP1 USPL1 VPS37C

Column: 41598_2023_30892_MOESM3_ESM.xlsx-GSE5281-Unnamed_201
Caption: infection (Fig. 1a and Supplementary 1). Pathway Analysis of upregulated genes showed AGE-RAGE and p5**3**  Supplementary Information 3
Genes (46): ACTB AIMP1 AIMP2 AKAP10 ALDH6A1 AP2A1 APTX ARHGEF1 ATP6V1C1 COX14 CREG1 DCTPP1 DNAJB14 EIF4E ERI3 FUNDC2 GIT2 HLF HNRNPA3 IGF2R KIZ KLF5 LANCL2 MCM3AP MKRN2 NAPG NAT10 NDUFAF7 NOL12 PPM1A PPP1R3B PTBP3 PTPRM RNF10 RRM1 SEC14L1 SEC23B SIN3A SMARCD2 SOX5 SYNCRIP TTC31 UBE2I XTBD1 ZDHHC2 ZNF184

Column: 41598_2023_30892_MOESM3_ESM.xlsx-GSE5281-Unnamed_202
Caption: infection (Fig. 1a and Supplementary 1). Pathway Analysis of upregulated genes showed AGE-RAGE and p5**3**  Supplementary Information 3
Genes (45): AATF AKAP11 AKAP13 ALDH6A1 ASXL2 BANP CAD CDC16 COX20 COX5A DHX33 DYM EIF3L EIF3M EIF4B FEM1A FEM1B GOLGB1 HDAC2 HNRNPA0 HUWE1 INTS4 LGALS3 MANBAL NEMF PAK1IP1 PDHB PDHX PKM PPP3CB PTMA PTPRK RBM48 RIN2 SCAND1 SLC25A3 SLC25A6 SNRNP70 SUPT7L TAGLN2 TRIM41 TXNDC16 USB1 YIF1B ZFP14

Column: 41598_2023_30892_MOESM3_ESM.xlsx-GSE5281-Unnamed_203
Caption: infection (Fig. 1a and Supplementary 1). Pathway Analysis of upregulated genes showed AGE-RAGE and p5**3**  Supplementary Information 3
Genes (46): ACTR1A AHI1 BAD CALU CCDC82 CDC42BPB CELSR3 CTDSP1 DYNC1H1 EEF1A1 EIF3E EIF3L ETF1 FEM1A GNA13 GTF3C2 HIBADH HMG20A HSP90AB1 LUZP1 MAP1LC3B MIS18BP1 MRPS35 MYCBP2 NDUFA7 NDUFAF7 NDUFB7 NEU1 OCIAD1 OTUD7B PCNT PEPD RASSF3 RELA RPA2 SHROOM1 SLC7A11 SPDL1 SRRM4 STAT5A SYMPK TIMM44 UBE2A UBE2M UXT ZCCHC12
